Paper: PMC7070466
Gene lists read by software from the paper's tables and supplementary files (Rummagene). Names were converted to human gene symbols, whatever the organism studied; row order is not kept.

Column: molecules-25-00866.nxml--Active_log
Genes (5): PRTN3, TBXT, BTN1A1, MCAT, DBT
